Gene lists read by software from the paper's tables and supplementary files (Rummagene). Names were converted to human gene symbols, whatever the organism studied; row order is not kept.

Genes (15): ANXA7 ARHGEF28 ATXN7 AXDND1 CHAT CRYBG2 DEPDC7 GPR156 INPP5F KIAA1217 RALGPS1 RNASE13 SELE TSLIG3C ZNF474
Column: ijmm-39-05-1091.nxml--Gene
Caption: SNPs were found to be significantly (P<1.21×10−6) associated with true (Table V) or dissecting (**Table VI**)  The 19 single nucleotide polymorphisms (SNPs) significantly (P<1.21×10−6) associated with dissecting aortic aneurysm in an exome-wide association study (EWAS)ATXN7KIAA1217RNASE13INPP5FFAM98CZNF474DEPDC7ARHGEF28RALGPS1AIM1LANXA7AXDND1CHATGPR156SELE

Paper: PMC5403497
